Paper: PMC11642437
Source: Rummagene, which extracts columns of genes from supplementary tables. Genes are given as human symbols even where the study used another organism, and not in the table's order.

Column: ijms-25-13164.nxml-Table_2-Gene_Name
Genes (40): ALPG, ALPP, C6orf15, CA9, CALB1, CHIT1, CKMT2, CLDN6, CPS1, DSG3, FST, FXYD4, GALNTL6, GKN2, IL20RB, INSL4, KCNS1, KRT4, LINGO4, MAMDC4, MSMB, MUC2, MUC21, NCCRP1, NKX6-2, ORM1, PADI3, PDK4, PLIN1, PPARGC1A, PPP1R14D, PRSS33, SCARA5, SCEL, SCN10A, SFTPA2, SPINK4, TNNT1, TRPA1, WIF1
